Paper: PMC12286409 (part 4 of 4)
Source: Rummagene, which extracts columns of genes from supplementary tables. Genes are given as human symbols even where the study used another organism, and not in the table's order.

Column: pbio.3002958.s012.xlsx-MoreAbundInOneOrTheOther-Gene_name
Genes (1591): AACS, AAGAB, AAK1, AAMP, AARS1, AARSD1, AASDHPPT, ABCA1, ABCB6, ABCC12, ABCD4, ABCE1, ABCF3, ABHD14B, ABHD2, ABRAXAS2, ABTB3, ACACA, ACAD8, ACADS, ACAT2, ACBD3, ACO1, ACOT8, ACTR1A, ACVR1, ADA, ADAM15, ADAM9, ADCK5, ADD3, ADGRG1, ADGRG6, ADGRL2, ADH5, ADH6, ADSL, ADSS2, AFAP1L2, AFDN, AFG2A, AFTPH, AGRN, AIFM2, AK6, AKAP13, AKAP17A, AKAP9, AKR7A2, AKT2, ALAD, ALAS1, ALDH16A1, ALDH1A3, ALG3, ALG9, ALMS1, AMFR, AMIGO2, AMPD2, ANK3, ANKFY1, ANKHD1, ANKRD27, ANKRD28, ANKRD40, ANKRD52, ANKS6, ANTXR1, ANXA6, AP1G2, AP3B1, APBB1IP, APEH, APH1A, APLP2, APOBEC3C, APOOL, APP, APPL1, APPL2, APRT, ARB2A, ARFGAP2, ARFGEF1, ARG1, ARHGAP12, ARHGAP17, ARHGAP18, ARHGAP21, ARHGAP26, ARHGAP35, ARHGAP5, ARHGEF1, ARHGEF10, ARHGEF11, ARHGEF2, ARHGEF7, ARID4B, ARIH2, ARL15, ARL2, ARL4C, ARLN, ARMC6, ARPC5L, ARPIN, ARPP19, ARRDC1, ASF1B, ASPSCR1, ASS1, ATAD3B, ATAD5, ATE1, ATF7IP, ATG16L1, ATG3, ATG5, ATP2B3, ATP5IF1, ATP6AP2, ATP6V0A2, ATP6V1F, ATP7A, ATRIP, ATRN, ATXN10, AURKA, AURKB, AVL9, AXL, B3GAT3, B3GLCT, B4GALT1, B9D2, BAG4, BAG5, BAG6, BAIAP2, BBC3, BCAR1, BCAR3, BCAT1, BCL9L, BECN1, BEGAIN, BHLHE40, BICC1, BIN1, BIRC6, BLMH, BLOC1S1, BLTP2, BLVRA, BNIP3, BRCA2, BRD7, BRK1, BROX, BSDC1, BTAF1, BTF3, BTF3L4, BUD13, BUD23, BUD31, BZW1, C15orf40, C1orf116, C5orf15, C6orf47, C8orf33, CAD, CALCOCO2, CALD1, CAMK2D, CAMLG, CAMSAP1, CAP1, CAP2, CAPN1, CAPN2, CAPNS1, CARHSP1, CARMIL1, CARS1, CASC3, CASP6, CASP7, CASP8, CBFB, CBR4, CCDC134, CCDC178, CCDC186, CCDC22, CCDC25, CCDC74A, CCDC88A, CCDC9, CCDC90B, CCDC93, CCN1, CCNB1, CCND1, CCNDBP1, CCPG1, CCS, CCZ1, CD109, CD2AP, CD320, CD55, CD58, CD63, CD81, CDC123, CDC16, CDC20, CDC26, CDC34, CDC42BPB, CDC42EP4, CDCA2, CDCA8, CDCP1, CDH17, CDK1, CDK2, CDK4, CDK5, CDK5RAP1, CDK5RAP2, CDK6, CDKN1A, CDR2L, CEBPG, CENPF, CEP131, CEP350, CEP41, CEP43, CERS6, CERT1, CFAP20, CFAP57, CFH, CHAF1B, CHCHD2, CHD1L, CHD6, CHDH, CHID1, CHMP1A, CHMP1B, CHMP2A, CHMP2B, CHMP3, CHMP4A, CHMP5, CHMP7, CIAO2B, CIP2A, CIZ1, CKB, CKS1B, CKS2, CLASP1, CLASP2, CLCN3, CLDN2, CLIP1, CLP1, CLU, CLUH, CMBL, CMIP, CMSS1, CMTM4, CMTM6, CNN2, CNNM1, CNOT1, CNOT11, CNOT2, CNTN1, COA1, COA7, COASY, COG3, COG4, COG5, COG7, COG8, COIL, COL18A1, COL4A1, COL4A2, COL5A2, COL6A1, COL7A1, COMMD3, COMMD5, COMMD6, COMMD9, COP1, CORO7, COX7A2, COX7C, CP, CPLX2, CPM, CPNE1, CPNE8, CPPED1, CPSF2, CPT2, CRCP, CREB1, CRIM1, CRIP1, CRIP2, CRK, CROT, CSK, CTDP1, CTDSPL2, CTPS1, CTPS2, CTR9, CTTNBP2NL, CUEDC1, CUL2, CUTA, CUTC, CWC27, CXCL5, CYBA, CYBRD1, CYP1B1, CYP24A1, CYP51A1, DAGLB, DAP, DAPK1, DCAF13, DCAF8, DCBLD2, DCD, DCLRE1A, DCP1A, DCPH1, DCPS, DCTD, DCTN1, DCTN3, DCTN4, DCTN6, DCTPP1, DCUN1D3, DDAH1, DDI2, DDX18, DDX19B, DDX20, DENND4C, DENND5A, DERA, DHX34, DHX35, DHX40, DIAPH1, DIAPH2, DICER1, DIP2B, DLG5, DLGAP4, DLGAP5, DNAAF10, DNAAF5, DNAH11, DNAH8, DNAJB2, DNAJC16, DNAJC5, DNASE2, DNM1, DNM1L, DNM2, DOCK5, DOCK6, DOCK7, DOCK9, DOHH, DOLK, DPH2, DPH5, DPP3, DPP9, DPYSL3, DRG2, DROSHA, DSC3, DSN1, DSP, DTX3L, DUS3L, DUSP12, DUSP23, DUSP3, DVL2, DYNC1H1, DYNC1I2, DYNC1LI1, DYNC1LI2, DYNLT1, DYNLT3, E2F4, EAPP, ECPAS, ECT2, EEFSEC, EEPD1, EFHD1, EFL1, EFR3A, EHBP1, EHBP1L1, EHD1, EIF1B, EIF2AK4, EIF2B5, EIF4ENIF1, EIF4G3, EIPR1, ELP1, ELP2, ELP3, ELP5, EMB, EMC9, EML1, EML2, EML4, ENO2, ENSA, EP300, EP400, EPDR1, EPS15, EPS8L2, ERC1, ERCC6L, ERICH1, ESAM, ESCO2, EXD2, EXOC1, EXOC6, EXOC7, EXOSC5, EXT2, EZH1, FA2H, FADS1, FAH, FAM111A, FAM114A1, FAM169A, FAM174A, FAM76B, FAM91A1, FARS2, FASN, FASTKD1, FAT1, FBXL6, FBXO21, FCF1, FERMT1, FHIP2A, FHIP2B, FHOD1, FLII, FLVCR1, FMNL2, FN1, FN3KRP, FNTA, FNTB, FOSB, FOSL1, FOXA3, FOXK2, FOXP1, FOXP4, FPGS, FRAS1, FRMD6, FRMD8, FRYL, FSCN1, FSTL3, FTH1, FTL, FTSJ1, FURIN, FXYD5, FYCO1, FZD6, GABPA, GABPB1, GABRB3, GAK, GALC, GALK1, GALM, GAPVD1, GATC, GBE1, GCA, GCC1, GCLC, GCN1, GCNT3, GDE1, GEMIN4, GEMIN6, GEMIN8, GET4, GFPT1, GFPT2, GFUS, GGPS1, GHDC, GHITM, GIGYF2, GIT1, GJA1, GLG1, GLO1, GLTP, GMPPA, GMPR2, GNG11, GNL1, GNPDA1, GNPDA2, GNPNAT1, GOLGA7, GOLPH3, GORAB, GORASP1, GOT1, GPAT3, GPATCH1, GPATCH4, GPC1, GPC6, GPHN, GPN1, GPRC5C, GPX1, GPX2, GRIPAP1, GRN, GSDME, GSK3A, GSK3B, GSPT2, GSS, GSTM4, GTF2E2, GTF2H1, GTF2H2C, GTF3C4, GTPBP1, GTPBP3, GTPBP8, GUF1, GUK1, GULP1, H2AC21, H2BC21, H3-3A, HARS2, HAUS6, HAUS7, HAUS8, HDDC2, HDGFL3, HEATR5A, HEBP2, HECTD1, HECTD3, HEG1, HELZ, HERC2, HERC4, HERC6, HERPUD1, HFE, HGS, HIF1AN, HLA-E, HMGCR, HMGCS1, HMGN4, HNRNPC, HOOK3, HPGD, HPS6, HS1BP3, HSBP1, HSDL1, HSF1, HSPA12A, HSPA4L, HSPB8, HUS1, HUWE1, HYCC1, ICAM1, IDE, IDH1, IFI16, IFI35, IFIT5, IFT27, IGBP1, IGFBP3, IGFBP4, IGSF3, IKBKB, IKBKG, IL18, IMP3, INCENP, INPP4B, INPPL1, INTS10, INTS8, IPO11, IPO4, IPO8, IPO9, IQGAP2, IQGAP3, IQSEC1, IRAK4, IRF2BPL, IRF3, IRGQ, ISCA1, ISCA2, ISG20L2, IST1, ITCH, ITFG1, ITGB4, ITM2B, ITM2C, ITPR1, IWS1, JAG1, JAGN1, JAK1, JUNB, KALRN, KAT5, KATNAL2, KCMF1, KCTD3, KCTD5, KDM5C, KDM6A, KIAA0319L, KIAA1217, KIF11, KIF13B, KIF16B, KIF21A, KIF22, KIF23, KIF2C, KIF5B, KIRREL1, KLC1, KLC2, KNL1, KNOP1, KPNA1, KPNA6, L3HYPDH, L3MBTL2, LACC1, LAMA5, LAMC1, LAMTOR4, LASP1, LDLR, LGALS3BP, LIMCH1, LIMS1, LLPH, LMCD1, LMF1, LONP2, LOXL2, LPIN1, LRP6, LRRC1, LRRC40, LRRC41, LRRC8C, LRRC8D, LTBP3, LTBR, LTV1, LZIC, MACO1, MAD2L1, MAF1, MAFK, MAGOHB, MALSU1, MAP1S, MAP2K1, MAP2K2, MAP2K3, MAP4K4, MAP4K5, MAP7D3, MAPK14, MAPK1IP1L, MARCHF6, MARK3, MARVELD1, MBOAT2, MCL1, MCM3AP, ME1, MEAF6, MECR, MED15, MED19, MED29, MED6, MED8, MEGF9, MEST, MET, METTL13, MFGE8, MFSD8, MGA, MGLL, MGRN1, MICAL3, MICALL1, MICALL2, MID1, MID1IP1, MINPP1, MIOS, MKLN1, MKRN2, MLF2, MLH1, MLLT1, MLLT3, MLPH, MLST8, MLYCD, MMP24OS, MMS19, MON1B, MORF4L1, MORF4L2, MOV10, MPDZ, MPHOSPH10, MPLKIP, MRFAP1, MRI1, MSH3, MSRA, MSTO1, MT-CYB, MT-ND1, MTARC2, MTCL1, MTERF3, MTERF4, MTFMT, MTFR1, MTMR10, MTMR6, MTOR, MTPN, MTUS1, MUC5B, MUL1, MVB12A, MVK, MVP, MXRA7, MYCBP2, MYD88, MYL6B, MYO10, MYO5A, MYO9B, MYRF, NAA15, NAA30, NAA35, NAA50, NADSYN1, NAF1, NAGK, NAP1L4, NARS2, NCAPD2, NCAPG, NCAPH, NCBP2AS2, NCKAP1, NCOA6, NCOR1, NDE1, NDFIP1, NDRG1, NDRG3, NDST1, NDUFAF5, NECAP2, NEDD4L, NEK9, NF1, NFKB1, NFKB2, NFKBIB, NFYB, NGLY1, NHEJ1, NHLRC2, NHS, NHSL3, NIBAN1, NIBAN2, NINJ1, NIP7, NIPA2, NIPBL, NME6, NMI, NMNAT1, NOA1, NOB1, NOCT, NOL3, NOSTRIN, NPEPL1, NPEPPS, NQO2, NR2C2, NR2F2, NRAS, NRBP1, NRCAM, NRDC, NRG1, NRP1, NRP2, NSD2, NSD3, NT5C2, NT5DC1, NUB1, NUBP1, NUBPL, NUDCD2, NUDCD3, NUDT1, NUDT2, NUDT4B, NUP58, NUSAP1, NVL, NXN, OCRL, OGA, OGFR, OGT, OPTN, ORC1, ORC5, ORC6, OSBPL10, OSBPL9, OSGEPL1, OSMR, OSTC, OSTF1, OTUD4, PACS1, PAFAH1B1, PAFAH1B2, PAIP1, PAK1, PALLD, PALS1, PAPPA, PAPSS2, PARD3, PARD6B, PARG, PARP12, PARP14, PARP4, PATL1, PATZ1, PAXBP1, PBDC1, PCDH9, PCED1B, PCIF1, PCLAF, PCM1, PCNX3, PDCD4, PDCD6IP, PDE4D, PDE8A, PDSS2, PEA15, PEF1, PEG10, PEMT, PEPD, PEX1, PEX13, PEX19, PEX3, PEX5, PEX6, PFDN1, PFDN2, PFKFB3, PFKL, PFKM, PGAP4, PGLS, PGM1, PGM2L1, PGM3, PGP, PHF12, PHF23, PHGDH, PHKB, PHLDA1, PHLDA3, PHLDB1, PHPT1, PHRF1, PI4KA, PI4KB, PIAS1, PIGG, PIGO, PIH1D1, PIK3C2A, PIK3R1, PIK3R4, PIKFYVE, PIN4, PITHD1, PITPNA, PITPNB, PKN2, PKP4, PLA2G4A, PLAU, PLBD2, PLCB4, PLD3, PLEKHA6, PLEKHA7, PLEKHF1, PLEKHG3, PLK1, PLPP1, PLPP2, PM20D2, PMEPA1, PMM2, PMVK, PNISR, PNKD, POGLUT3, POLA2, POLB, POLE, POLE4, POLR2A, POLR2B, POLR2C, POLR2D, POLR2G, POLR2H, POLR2I, POLR2J, POLR3A, POLR3B, POLR3F, POM121, POMK, PON3, PPCS, PPHLN1, PPIG, PPM1A, PPM1B, PPM1F, PPOX, PPP1R12C, PPP1R13L, PPP1R14B, PPP1R21, PPP1R2B, PPP1R7, PPP2CA, PPP2R2A, PPP2R5E, PPP4R1, PPP4R3B, PPP5C, PPP6C, PPP6R3, PPWD1, PRAG1, PRCP, PREP, PREPL, PRKAA1, PRKACA, PRKAG1, PRKAG2, PRKAR1A, PRKCA, PRKCD, PRMT3, PRNP, PROCR, PRPF38A, PRPF39, PRPS2, PRPSAP1, PRPSAP2, PRR11, PRRC2B, PRSS23, PSAP, PSEN1, PSMB9, PSMF1, PSPH, PTBP2, PTDSS2, PTER, PTGFRN, PTP4A2, PTPN11, PTPN12, PTPN23, PTPN6, PTPN9, PTPRF, PTPRK, PTRH1, PTRHD1, PUM2, PURB, PWP2, PXMP4, PYGB, PYGL, PYGO2, QNG1, QPCT, QRICH1, QSER1, RAB11FIP5, RAB23, RAB2B, RAB33B, RAB3GAP1, RABEP2, RABGAP1, RABGGTA, RACGAP1, RAF1, RAI1, RALBP1, RALGAPB, RANBP1, RANBP10, RAP1GDS1, RARS2, RASA2, RASAL2, RB1CC1, RBCK1, RBIS, RBM22, RBM24, RBM34, RBM4, RBM4B, RBM5, RCC1L, RCE1, RELA, RELB, RFFL, RFK, RHBDF2, RHPN2, RIC8A, RIPK1, RLIM, RNASEH2C, RNF114, RNF14, RNF145, RNF170, RNF20, RNGTT, ROBO1, ROCK1, ROCK2, ROR1, RPA2, RPAP3, RPF2, RPIA, RPL36AL, RPLP1, RPS6KB2, RPTOR, RREB1, RRM1, RRM2, RRM2B, RRS1, RSAD2, RSBN1L, RTCA, RTF1, RTF2, RUFY1, RUFY2, RUSC2, RUSF1, RXRB, S100A16, S100A8, SAFB, SAMD4B, SAR1B, SARAF, SARS1, SBDS, SCD, SCHIP1, SCML2, SCRN2, SCYL2, SCYL3, SDC1, SDC4, SDCBP, SDHAF2, SDSL, SEC16A, SEC22A, SEC23B, SEC23IP, SEC24A, SEC24D, SEC31A, SELENOF, SEMA3C, SEMA4B, SEPHS1, SERINC1, SERPINB6, SERPINB9, SETD1A, SETD2, SETD3, SFSWAP, SFT2D2, SGPP1, SH3BGRL, SH3BP4, SH3D19, SH3GL1, SH3GLB1, SH3GLB2, SH3PXD2B, SHB, SHCBP1, SHKBP1, SHMT1, SHTN1, SIL1, SIN3B, SIRT1, SIRT2, SIRT6, SKIC2, SLC12A2, SLC12A9, SLC16A2, SLC16A4, SLC19A1, SLC20A2, SLC22A5, SLC23A2, SLC25A40, SLC2A6, SLC30A5, SLC30A6, SLC37A4, SLC38A10, SLC38A12, SLC39A6, SLC39A9, SLC6A6, SLC7A6, SLC9A6, SLC9A7, SLFN11, SLFN5, SLK, SLU7, SLX9, SMAD4, SMAP1, SMC4, SMC6, SMG8, SMIM13, SMTN, SMURF1, SMYD5, SNAP29, SNX1, SNX17, SNX31, SNX4, SNX5, SNX6, SNX8, SPAG1, SPAG5, SPAG9, SPATA20, SPC24, SPDL1, SPEN, SPINT2, SPP1, SQLE, SQSTM1, SRA1, SRBD1, SRCAP, SREK1IP1, SRGAP1, SRGAP2, SRSF10, SRXN1, SSH3, ST7, STAG1, STARD3, STARD7, STAT1, STAT3, STAU1, STAU2, STEAP3, STK10, STK24, STK26, STK38, STK39, STMN1, STUB1, STX16, STX3, STXBP1, STXBP4, SUGP1, SULT1A4, SULT1C2, SUMO3, SUPT4H1, SURF6, SWAP70, SYAP1, SYF2, SYNJ2, SYNRG, SYT1, SYTL2, SYTL4, SZT2, TADA3, TAF10, TAF6, TAF9, TANC2, TAOK2, TARBP1, TARBP2, TASOR, TAX1BP1, TBC1D1, TBC1D13, TBC1D15, TBC1D2, TBC1D20, TBC1D22A, TBC1D4, TBC1D8, TBC1D9B, TBCD, TBCE, TBK1, TCAF1, TDRD3, TELO2, TEPSIN, TES, TESC, TFG, TFIP11, TFPI2, TGFB1, TGFB1I1, TGFB2, TGFBI, TGFBR1, TGFBR2, TGM2, THAP12, THBD, THUMPD3, THYN1, TIGAR, TIMM17A, TIMM22, TIMP1, TK1, TM2D2, TM2D3, TM4SF1, TMA7, TMBIM1, TMBIM6, TMCC1, TMED8, TMEM131, TMEM132A, TMEM161A, TMEM164, TMEM184C, TMEM259, TMEM59, TMEM62, TMEM9, TMEM9B, TMF1, TMLHE, TMSB10, TMSB4X, TMUB2, TNFRSF10A, TNFRSF12A, TNFRSF1A, TNS3, TNS4, TOM1L1, TOMM34, TOP1, TOP2A, TOP3A, TP53BP2, TP53RK, TPM2, TPT1, TPX2, TRA2B, TRABD, TRAF6, TRAPPC10, TRAPPC11, TRAPPC2B, TRAPPC4, TRAPPC5, TRAPPC9, TRIM11, TRIM16, TRIM21, TRIM22, TRIM24, TRIM32, TRIM56, TRIM59, TRIO, TRIOBP, TRIP10, TRIP6, TRMT1, TRMT2A, TRMU, TRUB2, TSC22D2, TSEN15, TSG101, TSKU, TSLIG3C, TSPAN13, TSPAN3, TSPAN31, TSPAN4, TSPYL1, TSPYL2, TSR3, TTC1, TTC17, TTC27, TTI1, TTN, TUBA4A, TUBB3, TUBB6, TUBB8, TUFT1, TUSC3, TXLNA, TXLNG, TXNDC9, TXNL4A, TYMP, TYMS, TYSND1, UACA, UBA5, UBA6, UBASH3B, UBE2A, UBE2C, UBE2E2, UBE2K, UBE2M, UBE2O, UBE2S, UBE2T, UBE2V2, UBE2Z, UBE3C, UBE4B, UBFD1, UBQLN1, UBQLN2, UBR4, UBTF, UBXN1, UBXN7, UCK2, UEVLD, UFC1, UHRF1, UNC119B, UNC13B, UNC45A, UNK, UPF1, UPF3B, URI1, UROD, USF1, USP15, USP24, USP28, USP30, USP34, USP47, USP8, USP9X, USP9Y, UTP6, UXS1, UXT, VANGL1, VAV2, VCAN, VCL, VEZT, VIPAS39, VLDLR, VPS11, VPS13A, VPS13C, VPS13D, VPS18, VPS25, VPS26C, VPS28, VPS33A, VPS33B, VPS35L, VPS39, VPS4B, VPS50, VPS51, VPS52, VPS53, VPS72, VWA8, WAPL, WARS1, WASHC2C, WASHC4, WASL, WBP2, WDR26, WDR3, WDR36, WDR37, WDR4, WDR46, WDR6, WDR62, WDR70, WDR81, WDR83, WIPF2, WLS, WNK1, WRNIP1, WWP2, WWTR1, XIAP, XPNPEP1, XPO4, XRN1, YAF2, YBX3, YIPF1, ZBTB20, ZBTB38, ZBTB7B, ZC3H3, ZC3HAV1L, ZC3HC1, ZCCHC3, ZDHHC6, ZFAND5, ZFHX3, ZFP36L1, ZFR, ZFYVE16, ZFYVE26, ZNF148, ZNF462, ZNF574, ZNF579, ZNF687, ZNF787, ZNHIT3, ZNHIT6, ZWINT, ZYX
